Paper: PMC2749450
Gene lists read by software from the paper's tables and supplementary files (Rummagene). Names were converted to human gene symbols, whatever the organism studied; row order is not kept.

Column: pone.0007314.s003.xls-predicted_miRNA_gene_targets-Targeted_genes_Gene_symbol
Caption: list of predicted target genes of miR-29a, miR-29b and miR-214 (www.targetscan.org/) is shown in **Table S3**  Predicted target genes of miR-29a, miR-29b and miR-214 (www.targetscan.org/).(0.12 MB XLS)  Click here for additional data file
Genes (1016): ABCB6 ABCE1 ABHD2 ABHD4 ABL1 ABLIM3 ACLY ACVR1B ACVR2A ACVR2B ADAM12 ADAM19 ADAMTS10 ADAMTS18 ADAMTS19 ADAMTS6 ADAMTS7 ADAMTS9 ADORA2A ADPRM ADSS2 AFF2 AFF4 AGO1 AGPAT4 AHR AKAP13 AKAP6 AKT3 ALCAM ALKBH6 AMER1 AMMECR1L AMOT ANK3 ANKRD13B ANKRD13C ANKRD27 ANKRD49 ANKS1B ANP32A ANP32B AP1G1 AP4E1 APOBEC2 APPBP2 AQP4 ARF5 ARHGAP26 ARHGEF12 ARID1A ARID4A ARK2C ARL2 ARL8B ARMC5 ARNT ARPC5L ARPP19 ARPP21 ARRDC3 ARRDC4 ARVCF ASIC1 ATG9A ATP1B1 ATP2A2 ATP2B1 ATP2B4 ATP5MC1 ATP7A ATRN ATXN1 ATXN7L1 BACE1 BACH2 BAIAP2 BAK1 BAZ2A BCL11A BCL11B BCL2 BCL2L11 BCL2L2 BCL7A BCL9L BCORL1 BIRC6 BLMH BMF BNC2 BRD4 BRPF1 BRWD1 BRWD3 BTAF1 BTBD1 BTBD7 BTG2 C1QTNF6 C1orf21 C5orf15 C5orf24 C9orf72 CA3 CACNA1I CACNG4 CADM1 CALCR CALM1 CALM3 CALU CAMK1D CAMK2G CAMKK2 CAMSAP1 CAMTA1 CANX CAPN7 CAPZA1 CASZ1 CAV2 CBL CBX1 CBX2 CBX6 CCDC117 CCDC85A CCND2 CCNL2 CCNT2 CCNYL1 CCSER2 CD247 CD276 CD47 CDC42 CDC42BPA CDC42SE1 CDCA4 CDH11 CDIPT CDK16 CDK6 CELF1 CELF2 CELF6 CELSR2 CEMIP CENPB CFL2 CHFR CHIC2 CHMP4B CHPF CHSY1 CHTF8 CIB1 CILP2 CLASP1 CLCN5 CLDN1 CLDN2 CLK2 CMPK1 CMTM4 CNOT2 CNOT6 CNR1 COL11A1 COL15A1 COL16A1 COL19A1 COL1A1 COL1A2 COL22A1 COL2A1 COL3A1 COL4A1 COL4A2 COL4A3 COL4A4 COL4A5 COL5A1 COL5A2 COL5A3 COL6A3 COL7A1 COL9A1 COMMD2 CORO6 CPD CPEB1 CPEB3 CPEB4 CPNE8 CPSF4 CREB5 CREBL2 CREBZF CRISPLD1 CRKL CRY2 CRYBG2 CSF1 CSNK1G3 CSRNP2 CTDSPL2 CTNNBIP1 CX3CL1 CXXC5 DAB2IP DAG1 DAGLA DBT DCAF5 DCAF7 DCP2 DCUN1D4 DCX DDX3X DDX3Y DDX46 DEK DENND6A DGKD DGKZ DIABLO DIAPH2 DICER1 DIO2 DIO3 DIP2B DLG2 DLL1 DMXL2 DNAJB11 DNAJC16 DNM3 DNMT3A DNMT3B DOCK9 DOK4 DOLPP1 DPF1 DPP4 DPYSL2 DRD1 DRD2 DUSP15 DUSP2 DYNLT1 E2F3 E2F7 EDAR EDC3 EFNB1 EHD2 EIF2S2 EIF3J EIF4E2 EIF4G1 ELAPOR2 ELF2 ELMO2 ELN ELOVL4 EMILIN3 EML4 EML5 EMP1 EMSY EN1 ENHO ENTPD7 EPHA3 EPHB3 EPS15 ERLIN2 ERP44 ERRFI1 ESPN ESRRA ESRRG ETV4 ETV6 EXOC3L2 EXOC5 EZH1 F11R FAM131B FAM135B FAM13B FAM167A FAM217A FAM241A FAM53C FBN1 FBRS FBXW7 FBXW9 FCHSD1 FEM1B FERMT2 FGA FGFR1 FIGN FKBP4 FNDC5 FOS FOXJ2 FOXO3 FOXO4 FRAS1 FRMD4A FSTL1 FZD7 GAB1 GALNT1 GALNT17 GALNT18 GALNT7 GANC GARRE1 GAS7 GCC2 GID4 GLIS2 GLIS3 GMFB GNAI2 GNG12 GOLGA7 GOPC GPAM GPD1 GPN1 GPR158 GPR37 GPR85 GPX7 GRAMD2B GREM2 GRIN1 GRM4 GTPBP2 HAGH HAPSTR1 HAS3 HBEGF HBP1 HDAC4 HDGF HDLBP HECW1 HEPACAM HIF3A HIPK1 HMCN1 HMG20A HMGCR HMGCS1 HMGN3 HNF4G HNRNPF HNRNPU HNRNPUL1 HOOK3 HOXC4 HPCAL4 HS3ST3B1 HSD17B8 HSPG2 HTR2C HTR7 HYCC2 IFFO1 IFI30 IFNG IFT46 IGDCC3 IGF1 IGF1R IKZF4 IL1RAP IMPDH1 INA ING1 INSIG1 IPO11 IPO7 IQSEC2 IREB2 ISL1 ITCH ITGA11 ITGA6 ITGB1 ITGB8 JADE2 JAZF1 JMJD1C JOSD1 JPH1 KBTBD8 KCNIP2 KCNJ12 KCNJ14 KCNMA1 KCTD15 KCTD3 KCTD5 KDM2A KDM5B KDM5C KDM6B KIAA1217 KIF26B KIF3B KIFC2 KIFC3 KIRREL1 KITLG KLC2 KLF12 KLF13 KLF4 KLHDC3 KLHL25 KLHL28 KLHL42 KMT5A KMT5B KMT5C KPNA1 KPNA3 KPNA4 KRTAP4-4 KY LAMC1 LAMTOR1 LARP1 LARP4 LARP4B LDHA LDLRAP1 LEP LGI2 LGR4 LHX6 LIF LIPG LMOD1 LMX1A LOXL3 LOXL4 LPL LRATD2 LRP1B LRRC14 LSM11 LSM12 LUZP1 LY6E LYSMD1 MAFB MAFG MAP2 MAP2K6 MAP4K4 MAP6 MAPK1 MAPK1IP1L MAPK8IP1 MAPKBP1 MAPT MARK2 MARK3 MARK4 MAT1A MAT2A MAZ MB21D2 MCFD2 MCL1 MECOM MED12L MED19 MED26 MET MEX3B MFAP2 MFAP3 MGA MGAT4B MIDEAS MIEF1 MIER3 MINAR1 MINK1 MIPOL1 MLF1 MLLT10 MLLT11 MMP2 MMP24 MOBP MORF4L1 MORF4L2 MPPED2 MRC2 MSL2 MSTN MTMR4 MTSS2 MXI1 MYBL2 MYCN MYEF2 MYO18A MYO1C N4BP2L1 NAA15 NAA40 NAA50 NANP NAP1L3 NASP NAV1 NAV2 NAV3 NBL1 NCKAP5 NCKIPSD NCOA3 NCOA4 NCOR2 NDRG4 NDST1 NECTIN1 NEDD4L NEGR1 NFAT5 NFATC4 NFE2L1 NFIA NFIB NFIX NHERF2 NHSL3 NID2 NKAPD1 NKIRAS2 NKRF NKTR NLGN3 NMB NMT1 NOMO1 NOMO2 NOMO3 NPAS4 NPTN NPTX1 NPTXR NR4A2 NREP NRIP1 NRIP3 NRP1 NRSN1 NRXN3 NTNG2 NUFIP2 NUP160 ODC1 ONECUT2 OSBP OSGIN2 OTUD4 OXR1 OXTR PAFAH1B1 PAIP2 PALM PAN2 PANK1 PAPPA PARD6G PARG PARP16 PCDH17 PCDH19 PCDH20 PCDHA1 PCDHA10 PCDHA12 PCDHA13 PCDHA2 PCDHA3 PCDHA4 PCDHA5 PCDHA6 PCDHA7 PCDHA8 PCDHAC1 PCDHAC2 PCGF3 PCNX1 PCYT1B PDE11A PDGFB PDGFC PDGFRB PDHX PDIK1L PDRG1 PELI3 PER1 PER3 PEX5 PGAP1 PGF PGRMC2 PHC1 PHC2 PHF6 PHLPP2 PI15 PIANP PICK1 PIK3AP1 PIK3R1 PIK3R3 PIM1 PIP4P2 PITPNA PITPNM2 PKNOX2 PLAG1 PLAGL2 PLCB4 PLEKHA1 PLGLB1 PLGLB2 PLP1 PLPPR5 PLS3 PLXNA1 PLXNA2 PMP22 POGLUT2 POGZ POU2F2 POU4F2 PPARD PPARGC1A PPIC PPIP5K1 PPM1D PPM1E PPME1 PPP1R10 PPP1R12A PPP1R13B PPP1R15B PPP1R3D PPP2CA PPP2R5A PPP4R3B PPP6C PPTC7 PRELP PRICKLE2 PRKAB2 PRKG1 PRKRA PROSER1 PRR3 PSD PSIP1 PSME4 PTBP3 PTDSS1 PTEN PTER PTP4A1 PTPRD PURA PURB PXDN PYM1 QKI R3HDM4 RAB12 RAB14 RAB15 RAB30 RAB35 RAB40C RAB4B RAB5B RAB6B RALA RALGAPB RALGPS1 RANBP9 RAP1GAP2 RAP1GDS1 RAPGEFL1 RAPH1 RARB RASSF5 RBM25 RCC2 RCOR1 REEP1 REPIN1 REPS2 RERE RETREG2 REV3L RFX7 RGL4 RGMA RGPD5 RGS17 RHOBTB1 RIC8A RICTOR RIMS3 RIMS4 RLF RMND5A RND1 RND3 RNF122 RNF138 RNF19A RNF214 RNF39 RNF44 RRAS RTL6 RTN2 RYBP SALL1 SATB1 SBF2 SCAMP5 SCHIP1 SCML1 SCML2 SCN1A SCN2A SCN2B SCN3A SCN3B SCN5A SDAD1 SDHC SDK1 SEC24C SEMA4B SEMA4C SENP1 SERF1A SERF1B SERPINH1 SESTD1 SETD5 SETDB1 SFPQ SGCD SGK1 SGPP1 SH3BP5L SH3GLB1 SH3PXD2A SHANK3 SHOC2 SHOX2 SHPRH SHROOM2 SHROOM4 SHTN1 SIDT1 SIDT2 SIGMAR1 SIKE1 SKI SLC10A7 SLC16A1 SLC16A14 SLC16A2 SLC16A3 SLC16A7 SLC1A2 SLC25A25 SLC25A27 SLC25A44 SLC2A13 SLC30A3 SLC30A8 SLC31A1 SLC39A9 SLC43A2 SLC4A4 SLC4A7 SLC71A2 SLC7A8 SLC8A1 SLITRK1 SLK SMARCC1 SMARCD1 SMG7 SMPD3 SMS SMTNL2 SMYD5 SNURF SNX12 SNX24 SNX4 SOCS1 SOX12 SOX4 SP1 SP5 SPARC SPAST SPCS2 SPEN SPIN1 SPPL2B SPRY1 SPRY3 SPRY4 SPSB4 SPTAN1 SPTBN2 SPTBN4 SPTLC2 SPTY2D1 SRD5A2 SRGAP2 SRGAP3 SRSF1 SS18L1 SSBP3 SSC4D STAG2 STARD8 STIM1 STRN4 STX17 STX1A STX6 SUCO SULF1 SVIL SYNE1 SYNGAP1 SYPL2 SYT4 SYT7 SYT9 TAB3 TAF15 TAF5 TANC1 TAOK1 TBC1D10B TBC1D24 TBL1XR1 TCN2 TDG TENM1 TENT4B TENT5A TET1 TFAP2C TFEB TGFB3 TGIF2 TGOLN2 TIAM1 TIMP2 TLCD3B TLE4 TLL1 TMED10 TMED9 TMEM127 TMEM132A TMEM169 TMEM183A TMEM229B TMEM248 TMEM255A TMEM258 TMEM259 TMEM266 TMEM65 TMEM86A TMEM91 TMEM97 TMPRSS3 TMTC3 TNFAIP1 TNFRSF1A TNPO1 TNRC6B TOMM22 TOPORS TP53INP1 TP53INP2 TPD52 TPM1 TRA2B TRAF4 TRAFD1 TRAPPC3 TRDMT1 TRIB2 TRIM33 TRIM37 TRIM63 TRIM9 TRIP10 TRPS1 TSC22D3 TSPAN14 TSPAN4 TSPAN9 TTC19 TTYH2 TUBB2A TUBB2B TWF1 U2SURP UBE2Q1 UBE2R2 UBE2Z UBE4A UBTD2 UBTF UGGT1 UGGT2 UMOD UNK URM1 USP31 USP34 USP37 USP42 USP46 VASH2 VASN VASP VCL VCPKMT VEGFA VEZT VPS25 VPS36 VTI1A WDFY1 WDFY3 WDR26 WDR82 WDTC1 XKR4 XKR6 XKR7 XPO5 YAF2 YBX3 YPEL2 YTHDC1 YTHDF3 YWHAB YWHAZ YY1 ZBTB20 ZBTB38 ZBTB39 ZBTB41 ZBTB46 ZBTB47 ZBTB5 ZC4H2 ZDHHC5 ZER1 ZFAND3 ZFHX3 ZFHX4 ZFP36 ZFP36L1 ZFP91 ZFX ZFYVE26 ZGPAT ZHX3 ZIC1 ZIC5 ZMIZ1 ZMYM4 ZNF282 ZNF346 ZNF512B ZNF524 ZNF532 ZNF609 ZNF641

Column: pone.0007314.s003.xls-Sheet1-HCN3
Genes (286): ABCF3 ABR ACSL1 ACSL4 ACTR1A ADGRL1 AFF4 AGO4 AKAP6 ALCAM ALDOA ANP32A ANP32B AP2S1 ARHGAP26 ARID4A ARID4B ARX ASB1 ATG4B ATG9A AXL B3GAT3 B4GALT2 BAZ2A BCL11B BCL2 BCL6 BCL9L BRPF3 CA10 CA7 CACNB3 CAMSAP1 CAMTA1 CAPN6 CBFA2T3 CBLN4 CDC25A CDH9 CELF2 CELF3 CELF6 CHMP7 CHTF8 CNOT6 CNOT6L CNTN2 CNTNAP1 COPS7B CORO1C CPEB2 CPEB3 CPLX2 CREB5 CRHR1 CSF1R CSNK1G1 CSNK1G3 CTNND2 CUEDC1 DAAM1 DAB2IP DCX DDX17 DGKZ DNAJC16 DORIP1 DPP3 DPYSL4 E2F3 EDAR EFNB1 EFNB3 EI24 ELMOD1 EPHA4 ESRRA EVI5L F2RL2 FBXO10 FBXO30 FBXO41 FIGN FMNL2 FNDC3B FNDC8 FOXG1 FOXJ2 FOXN2 FOXP1 FRMD4A FUT9 GDAP1L1 GIGYF1 GLCE GNAI2 GPHB5 GPR158 GPR85 GREM2 GRID1 GRK6 HOXB4 HYCC2 INHBB ITCH JADE2 JAG1 JMJD1C KCNA1 KCNH7 KIAA1217 KITLG KLF12 LDHA LGI1 LGR4 LIMD2 LIN28B LMAN2L LOXL3 LRRC55 LZTS2 MAP1A MAP2K1 MAP2K3 MAPT MAZ MCFD2 MECP2 MET METAP1 MEX3C MGAT5B MIDEAS MPP2 MPPED2 MSL2 MTA2 MTMR4 MYO1C MYRIP NAA50 NAP1L5 NAV1 NAV3 NDRG1 NDST1 NECTIN1 NEUROD2 NFE2L1 NONO NPTX1 NR4A2 NRIP3 NRXN2 NTNG2 ONECUT2 OSGIN2 OTX1 PACS1 PAN3 PDGFRA PGF PGRMC2 PHF19 PID1 PIP4P2 PIP5K1A PKIA PLPPR2 PNOC PODXL POFUT1 POGZ PPFIA1 PPP1R10 PPP1R11 PPP1R14D PPP1R16B PPP1R9B PPP2R5A PRKACB PRKD1 PTPRM PURB RAB43 RALGDS RALGPS1 RARB RDH11 RGS17 RIC8B RIMS3 RIMS4 RNF4 RNF44 RPS6KA4 RRAS RTF1 RTN4RL1 SAR1A SATB1 SCML2 SCN1A SCN2A SCN2B SDHC SEMA4B SEMA4C SERPINE1 SGPP1 SGSM2 SIDT1 SIDT2 SIRT1 SLC10A7 SLC12A2 SLC25A27 SLC27A4 SLC2A13 SLC2A4RG SLC30A3 SLC44A2 SLC4A7 SNX13 SNX15 SNX4 SOX4 SP2 SPCS2 SPRN SPRY3 SPTBN2 STAC2 STAG2 STC1 STK35 SUCO SVOP SYN2 SYNJ1 SYT4 SYVN1 TAF5 TBC1D25 TENM1 TENT5A TFDP2 TGIF2 TM9SF3 TMEM109 TMEM184B TMEM200B TMEM255A TNRC6B TOB2 TOPORS TPD52 TTC19 UBP1 UHRF2 UNC13C USP31 VAT1 VCL VEGFA VEZT WASF1 WNT1 XPO5 YTHDC1 YY1 ZBTB39 ZC3H7B ZCCHC17 ZER1 ZFHX4 ZIC5 ZMYM4 ZNF207 ZNF281 ZNF512 ZNF532 ZNF579
